Paper: PMC10834951
Source: Rummagene, which extracts columns of genes from supplementary tables. Genes are given as human symbols even where the study used another organism, and not in the table's order.

Column: 41598_2024_52362_MOESM1_ESM.pdf-2-Target_Gene
Genes (19): ACAN, BMPR1B, COL10A1, COL1A1, COL2A1, FOXF1, GAPDH, HAND1, HAND2, HOXB5, ISL1, NANOG, PAX1, PRG4, PRRX1, RUNX2, SOX5, SOX9, TBX6
